Gene lists read by software from the paper's tables and supplementary files (Rummagene). Names were converted to human gene symbols, whatever the organism studied; row order is not kept.

Genes (21): ADAM10 ADAM11 ADAM12 ADAM15 ADAM17 ADAM18 ADAM19 ADAM2 ADAM20 ADAM21 ADAM22 ADAM23 ADAM28 ADAM29 ADAM30 ADAM32 ADAM33 ADAM7 ADAM8 ADAM9 ADAMDEC1
Column: v1.xml-Table_2-ADAM

Paper: PMC3745773
